Paper: PMC8515853
Source: Rummagene, which extracts columns of genes from supplementary tables. Genes are given as human symbols even where the study used another organism, and not in the table's order.

Column: v1.xml-Table_6-Target_of_modifying_intervention
Genes (5): IDH1, CD47, TP53, IL3RA, FLT3
